Paper: PMC4632454
Source: Rummagene, which extracts columns of genes from supplementary tables. Genes are given as human symbols even where the study used another organism, and not in the table's order.

Column: nutrients-07-05434-s001.docx-0-Abbrev
Caption: Click here for additional data file
Genes (14): GLO1, TPM1, PSMA5, GCLC, DCXR, GSTM4, PSMB3, ETHE1, NDUFS8, PSMA6, PSME2, TPM3, PLPBP, NME1

Column: nutrients-07-05434-s001.docx-1-Abbrev
Caption: Click here for additional data file
Genes (21): ALDH1L1, CYB5R3, GNMT, CA1, PSMA1, ABHD14B, DLAT, AKR1D1, HPRT1, PBLD, H2BC9, AK2, FLNA, GSTT2, H2AC11, SPR, PGAM1, YWHAG, GSTM5, COMT, NIPSNAP1

Column: nutrients-07-05434-s001.docx-2-Abbrev
Caption: Click here for additional data file
Genes (15): YWHAZ, ECHDC2, TF, AKR1C1, DHTKD1, AGXT2, PYGL, PHB1, ALDH1A1, YWHAB, LHPP, YWHAE, PRDX6, CA3, GSS

Column: nutrients-07-05434-s001.docx-3-Abbrev
Caption: Click here for additional data file
Genes (17): HAL, GDI2, ACADL, PMPCA, EEF2, FABP1, ACADM, A1BG, ALDH1B1, DDX1, UGGT1, RPL4, LIFR, ITIH4, HGD, HADHB, ALB

Column: nutrients-07-05434-s001.docx-4-Abbrev
Caption: Click here for additional data file
Genes (21): BAAT, LAP3, ACADS, HSPA8, CTH, EZR, H6PD, PC, IDH1, USP5, ACOX3, PECR, SUOX, RNH1, HADHA, MTTP, P4HB, PON3, PZP, STARD10, PDIA4
